Paper: PMC7763015
Gene lists read by software from the paper's tables and supplementary files (Rummagene). Names were converted to human gene symbols, whatever the organism studied; row order is not kept.

Column: materials-13-05604.nxml--No
Caption: FFA-GEO backfill pastes, nine groups of paste were prepared by a one-step mixing technique (**Table 5**)  Mass mixing proportions of backfill paste activated by beta-hemihydrate gypsum (BHG) alternative to partial sodium silicate (NS)C0C1C2C3C4C5C6C7C8
Genes (6): C3, C6, C5, C4A, C2, C7
